Paper: PMC10526004
Source: Rummagene, which extracts columns of genes from supplementary tables. Genes are given as human symbols even where the study used another organism, and not in the table's order.

Column: biomedicines-11-02382.nxml--Gene; biomedicines-11-02382.nxml--Gene_Reference_SNP_Number
Genes (7): GC, SELPLG, SELP, EDN1, VDR, NOS3, SELE
